Source: Rummagene, which extracts columns of genes from supplementary tables. Genes are given as human symbols even where the study used another organism, and not in the table's order.

Genes (66): ALMS1, AMH, BCAN, BEND7, BMP7, BRME1, C1QTNF5, C1QTNF6, CAD, CD82, CDK4, CHD1L, CHD4, COL11A2, CPNE2, CPXM1, CTTNBP2, DDR1, DVL2, EBF4, FANCE, GFAP, GGA1, HAUS8, HLA-B, IGLL1, IRF9, ITGAX, KAT2A, KIF18B, LAMA5, LCAT, LOXL3, MAN2B1, MAP3K8, MCL1, MIF4GD, MST1, NBPF10, NES, NOTCH1, PABPC1, PLCB3, PTBP1, PTPRZ1, PYCR1, REC8, RPLP0, RTKN, SALL1, SARM1, SETDB1, SLC12A4, SOX8, TBX2, TCF7L1, TGM1, TNFRSF6B, TRAIP, TXNIP, UBA7, UHRF1, UNC13D, UNC5CL, USP49, ZNF692
Column: 41016_2022_301_MOESM7_ESM.docx-0-CGGA_LGG_patients
Caption: genes (DEGs) across LGG/GBM and normal brain in CGGA and TCGA datasets (logFC > **1**)  Additional file 7: Supplementary Table S1. The gene list of potential antigens for LGG and GBM in TCGA and CGGA cohorts

Genes (230): A2M, AASS, ABCB4, ABCC1, ABCC3, AHR, ALMS1, APBA3, ARPC1B, AURKA, AURKB, AVIL, BOC, BRCA1, BRME1, BTG2, BTN2A2, BTN3A1, BTN3A2, BUB1, C1R, C1orf226, C1orf56, CACNA2D4, CAD, CALD1, CATSPER1, CCDC136, CCDC142, CCDC146, CCDC93, CCNE2, CCT6A, CD163, CD300C, CD68, CD72, CD74, CD84, CD93, CDCA7L, CDK4, CDK6, CHTF18, CKAP2L, CLCF1, CLEC12A, CLEC5A, CNN2, COL18A1, COL1A1, COL22A1, COL6A1, CPXM1, CSPG4, DCAF13, DDR1, DEF6, DHX40, DMTF1, DNAJC2, DNMT1, DNMT3B, DOCK6, DST, EME1, EMILIN1, ENO3, EPHB4, EZH2, FANCE, FGL2, FXYD5, GDF15, GPC2, GPR84, GRN, GUSB, H1-3, H1-4, H1-5, H3C7, HDAC7, HK2, HK3, HLA-A, HLA-B, HLA-DMB, HLA-DPB1, HLA-E, HM13, HOXA5, HOXA7, ICAM1, IFI30, IGF2BP3, ITGAX, ITGB2, JAG1, KANK2, KIF7, LAG3, LAMA5, LAMB1, LAMB2, LAMB4, LIMS1, LIX1L, LMNA, LMNB2, LOXL2, LOXL3, LRIG3, MACC1, MAN2B1, MAPRE1, MATN2, MBTD1, MCM7, MDFIC, MICALL2, MRC2, MST1, MTBP, MUC1, MYC, MYO1F, MYO9B, NCAPD2, NCAPG2, NCAPH, NES, NFE2L3, NOTCH1, NPEPL1, NT5DC2, NUP205, PARP12, PAXIP1, PCNA, PDGFRB, PDIA4, PEX1, PGLS, PILRA, PILRB, PKMYT1, PLEKHA8, PLEKHG2, PLEKHH3, PLIN3, PLOD3, PLVAP, PMM2, POLE, POT1, PRMT2IP, PSMB8, PSMC3IP, PTBP1, PTPN12, PTPRZ1, RASAL3, RBM28, RBM33, RECQL4, REST, RGL2, RHBDF1, RNF213, RPLP0, RPN2, RRBP1, S100A10, S100A4, SACK1D, SAMD9, SAMD9L, SBNO2, SCIN, SFRP4, SHMT2, SIGLEC1, SLC16A3, SLC25A13, SLC4A2, SMC6, SMO, SNX5, SPAG5, STAB1, SULF2, TACC3, TAGLN2, TAP1, TBX2, TCF7L1, TCIRG1, TEAD4, TGFB1I1, TMC6, TMEM168, TNFRSF10B, TPST1, TRAF4, TRAIP, TRIM24, TRIM47, TRIM56, TRIP10, UBA7, UBR5, UHRF1, UNC13D, UNC5CL, USP49, VEGFA, VEZF1, WDR62, ZFHX4, ZFP36, ZFP36L2, ZNF217, ZNF3, ZNF439, ZNF462, ZNF479, ZNF558, ZNF783, ZNF823
Column: 41016_2022_301_MOESM7_ESM.docx-0-CGGA_GBM_patiens

Genes (235): A2M, AASS, ABCB4, ABCC1, ABCC3, AHR, ALMS1, APBA3, ARPC1B, AURKA, AURKB, AVIL, BOC, BRCA1, BRME1, BTG2, BTN2A2, BTN3A1, BTN3A2, BUB1, C1R, C1orf226, C1orf56, CACNA2D4, CAD, CALD1, CATSPER1, CCDC102A, CCDC136, CCDC142, CCDC146, CCDC93, CCNE2, CCT6A, CD163, CD300C, CD68, CD72, CD74, CD84, CD93, CDCA7L, CDK4, CDK5RAP3, CDK6, CHTF18, CKAP2L, CLCF1, CLEC12A, CLEC5A, CNN2, COL18A1, COL1A1, COL22A1, COL6A1, CPXM1, CSPG4, DCAF13, DDR1, DEF6, DHX40, DMTF1, DNAJC2, DNMT1, DNMT3B, DOCK6, DST, EME1, EMILIN1, ENO3, EPHB4, EZH2, FANCE, FGL2, FXYD5, GDF15, GPC2, GPR84, GRN, GUSB, H1-3, H1-4, H1-5, H2BC5, H3C7, HDAC7, HK2, HK3, HLA-A, HLA-B, HLA-DMB, HLA-DPB1, HLA-E, HM13, HOXA5, HOXA7, ICAM1, IFI30, IGF2BP3, ITGAX, ITGB2, JAG1, KANK2, KIF7, LAG3, LAMA5, LAMB1, LAMB2, LAMB4, LIMS1, LIX1L, LMNA, LMNB2, LOXL2, LOXL3, LRIG3, MACC1, MAN2B1, MAPKAPK2, MAPRE1, MATN2, MBTD1, MCM7, MDFIC, MICALL2, MRC2, MST1, MTBP, MUC1, MYC, MYO1F, MYO9B, NCAPD2, NCAPG2, NCAPH, NES, NFE2L3, NOTCH1, NPEPL1, NT5DC2, NUP205, PARP12, PAXIP1, PCNA, PDGFRB, PDIA4, PEX1, PGLS, PILRA, PILRB, PKMYT1, PLEKHA8, PLEKHG2, PLEKHH3, PLIN3, PLOD3, PLVAP, PMM2, POLE, POT1, PRMT2IP, PSMB8, PSMC3IP, PTBP1, PTPN12, PTPRZ1, RAD51AP1, RASAL3, RBM28, RBM33, RECQL4, REST, RGL2, RHBDF1, RNF213, RPLP0, RPN2, RRBP1, S100A10, S100A4, SACK1D, SAMD9, SAMD9L, SBNO2, SCIN, SFRP4, SHMT2, SIGLEC1, SLC16A3, SLC25A13, SLC4A2, SMC6, SMO, SNX5, SPAG5, STAB1, SULF2, TACC3, TAGLN2, TAP1, TBX2, TCF7L1, TCIRG1, TEAD4, TGFB1I1, TMC6, TMEM168, TNFRSF10B, TPST1, TRAF4, TRAIP, TRIM24, TRIM47, TRIM56, TRIP10, UBA7, UBR5, UHRF1, UNC13D, UNC5CL, USP49, VEGFA, VEZF1, WDR62, ZFHX4, ZFP36, ZFP36L2, ZNF217, ZNF3, ZNF439, ZNF462, ZNF479, ZNF558, ZNF783, ZNF823
Column: 41016_2022_301_MOESM7_ESM.docx-0-CGGA_GBM_patiens_1

Genes (130): A2M, ABCB4, ABCB7, AFAP1L1, AR, ASF1B, ASPM, ATAD2, ATP11C, BTN2A2, BTN3A2, C1QTNF1, CARD6, CASP2, CCDC102A, CCDC102B, CDC45, CDCA7L, CDK1, CDK4, CDK5RAP3, CENPI, CEP55, CHEK1, CHEK2, CKS2, CPVL, CRISPLD1, CTNNAL1, DBF4, DCAF13, DLGAP5, DOCK11, ELN, EPHB4, ERCC6L, ESCO2, EZH2, FANCC, FANCD2, FANCI, FBXO43, FLNA, FOXM1, GAL3ST4, GART, GNAI3, H2BC5, HAUS1, HELLS, HLA-A, HNF4G, IFI16, IKBKB, INPPL1, JAG1, KANK2, KIAA1958, KIF20A, KIF2C, KIF4A, KIFC1, KNTC1, LAMC1, LEF1, LPCAT3, LRRCC1, LYAR, MAN2B1, MAP7D3, MAPKAPK2, MATN2, MCM10, MCM3, MCM5, MCM9, MEST, MORC4, MSI1, MUC1, NBPF9, NCAPG, NES, NPL, NRM, NUF2, NUP107, NUP205, NUP37, PDIA4, PHF19, PIF1, PITX1, PKMYT1, PLEKHG2, PLK1, PRIM2, PROCR, PSMB8, PTBP1, PTK7, PYGL, RAD51AP1, RAI14, RDX, RNASEH2A, RNF122, SERPINH1, SKA1, SLC4A2, SLFN12, SMO, SOX13, ST14, STK17A, STK38, STXBP4, SYDE1, TACC3, TGFB1I1, TMX1, TNC, TRIM24, TRIP10, TSPAN6, TTC23, ZNF20, ZNF311, ZNF486, ZNF69
Column: 41016_2022_301_MOESM7_ESM.docx-0-TCGA_LGG_patients

Genes (130): A2M, ABCB4, ABCB7, ADAMTSL4, AFAP1L1, AR, ASF1B, ASPM, ATAD2, ATP11C, BTN2A2, BTN3A2, C1QTNF1, CARD6, CASP2, CCDC102B, CDC45, CDCA7L, CDK1, CDK4, CENPI, CEP55, CHEK1, CHEK2, CKS2, CPVL, CRISPLD1, CTNNAL1, DBF4, DCAF13, DLGAP5, DOCK11, ELN, EPHB4, ERCC6L, ESCO2, EZH2, FANCC, FANCD2, FANCI, FBXO43, FCER1A, FLNA, FOXM1, GAL3ST4, GART, GNAI3, HAUS1, HELLS, HLA-A, HNF4G, IFI16, IKBKB, INPPL1, JAG1, KANK2, KIAA1958, KIF20A, KIF2C, KIF4A, KIFC1, KNTC1, LAMB4, LAMC1, LEF1, LPCAT3, LRRCC1, LYAR, MAN2B1, MAP7D3, MATN2, MCM10, MCM3, MCM5, MCM9, MEST, MORC4, MSI1, MUC1, NBPF9, NCAPG, NCF1, NES, NPL, NRM, NUF2, NUP107, NUP205, NUP37, PDIA4, PHF19, PIF1, PITX1, PKMYT1, PLEKHG2, PLK1, PRIM2, PROCR, PSMB8, PTBP1, PTK7, PYGL, RAD51AP1, RAI14, RDX, RNASEH2A, RNF122, SERPINH1, SKA1, SLC4A2, SLFN12, SMO, SOX13, ST14, STK17A, STK38, STXBP4, SYDE1, TACC3, TGFB1I1, TMX1, TNC, TRIM24, TRIP10, TSPAN6, TTC23, ZNF20, ZNF311, ZNF486, ZNF69
Column: 41016_2022_301_MOESM7_ESM.docx-0-TCGA_LGG_patients_1

Genes (456): A2M, ABCA1, ABCA13, ABCB4, ABCC3, ABCD1, ABHD3, ACE, ACVRL1, ADAMDEC1, ADAMTS15, ADAMTSL4, ADPGK, AEBP1, AIDA, AKR1A1, ALG3, ANKFN1, ANKRD53, AP4M1, APBA3, APH1A, APOBEC3F, APOBEC3G, APOBEC3H, AQP1, ARHGAP9, ARHGEF6, ATAD2, ATP11C, ATP6V0D2, ATP6V1C2, ATP8B3, AVIL, BCHE, BEST3, BLM, BRCA1, BRIP1, BST1, BUB1, C12orf60, C1QC, C1QTNF1, C1S, C3, C7orf57, CABP4, CALD1, CARD16, CASP1, CASZ1, CBX2, CBX8, CC2D2A, CCDC138, CCDC81, CCNE2, CD163, CD1D, CD207, CD248, CD300A, CD300C, CD37, CD3E, CD44, CD63, CD70, CDA, CDC42EP4, CDCA2, CDCP1, CDKN1A, CENPI, CEP135, CHCHD3, CHEK1, CIITA, CLDN15, CLEC1A, CLEC4E, CLEC7A, CLPP, CLSPN, CNN2, COL14A1, COL1A1, COL1A2, COL22A1, COL28A1, COL4A1, COL4A2, COL5A1, CPVL, CREB3L4, CTAGE1, CTHRC1, CTSS, CTSW, CUBN, CYP27B1, CYP2U1, DARS1, DBF4, DCAF13, DDR2, DDX11, DDX59, DENND2A, DHX40, DISC1, DKC1, DMBX1, DNALI1, DOCK6, DOK2, DRC9, ECM2, ECT2, EDARADD, EFNB1, EGFR, EIF3E, ELF4, ELN, EMILIN1, ENG, EPHB4, EPS8, ERCC6L, ERMAP, ERP27, ESPL1, ETS1, EVC2, EZH2, F11R, F13A1, F2RL3, FAM177B, FAM20A, FANCD2, FANCI, FBP1, FBXL12, FBXO22, FCER1A, FCGBP, FHL3, FIRRM, FKBP10, FKBP9, FLNA, FLT4, FNDC3B, FOLR1, FZD1, GAL3ST4, GALK1, GALNT1, GATA4, GEM, GIMAP2, GIMAP4, GIMAP6, GLI2, GNB4, GORAB, GPC2, GPN1, GPR141, GRHL3, GSTK1, GZMM, HAS2, HCK, HES1, HEXA, HMBS, HOXA13, HOXA2, HOXA6, HOXA9, HOXC11, HOXC5, HOXC9, HRCT1, HSPA6, HSPG2, IFI16, IFI35, IFRD1, IL15RA, IL18RAP, IL1RAP, IL32, IL7, INPPL1, IQGAP3, IQUB, IRAK1, IRAK3, ITGA7, ITGB8, ITPRIPL1, JAG1, KCNE3, KCTD14, KDR, KIF15, KIF24, KIF4A, KLF17, LAMA5, LAMB1, LAMB4, LAMC3, LAMP3, LAPTM4A, LAT2, LEFTY2, LFNG, LIMA1, LIN9, LIPG, LMCD1, LPP, LPXN, LRRCC1, LY9, LY96, MACC1, MAGEA12, MAN2B1, MAP4K1, MBD6, MBOAT1, MCL1, MCM6, MCM7, MECOM, MEST, METTL1, MFRP, MIDN, MKS1, MMP19, MMP7, MMP9, MNDA, MPZL1, MPZL2, MRPL13, MRPS12, MSN, MSR1, MTMR11, MTTP, MUTYH, MYC, MYO1G, NAALADL1, NAALADL2, NAMPT, NANP, NCAPG, NCAPG2, NCAPH, NCF1, NCKAP1L, NECAP2, NEK2, NES, NFE2L3, NID1, NKX3-2, NLRC4, NME7, NOD1, NOL11, NONO, NOTCH3, NOX4, NPHP1, NR5A2, NUAK2, NUBP1, NUF2, NUP107, NUP188, NUP205, NVL, OAS1, OAS2, OASL, OLFML2B, ORAI1, PAFAH2, PARP12, PCDH18, PHACTR4, PIH1D2, PILRA, PIPOX, PKN3, PLBD1, PLEKHG2, PLTP, POLA2, PRAME, PRCP, PRIM1, PRSS23, PSPH, PSTPIP2, PTBP1, PTGS1, PTK7, PTPN12, PTPRZ1, PXDN, PXN, PYGL, RAB38, RACGAP1, RAD54B, RAD54L, RASEF, RASGRP4, RAVER1, RBBP8, RBM38, RBMX, RCC1, RCN1, RCN3, RECQL, REPIN1, REST, RFC4, RFX2, RIPK1, RMI1, RNF19A, ROBO4, RPE65, RPL11, RPL22L1, RPLP0, RPS21, RPS4X, RPSA2, RREB1, RSU1, S100A8, S1PR3, SAMD9, SAMD9L, SBNO2, SCARF2, SDC1, SEC24D, SERINC2, SERPING1, SH2B2, SH2D4A, SHKBP1, SIGLEC1, SKP2, SLAMF6, SLAMF7, SLAMF8, SLC16A3, SLC26A7, SLC28A1, SLC39A1, SLC4A2, SLC7A7, SMAGP, SMO, SNRPB, SOX13, SOX4, SOX9, SPAG1, SPAG4, SPAG5, SPMIP4, SPOCD1, SRGAP1, SSR2, ST14, STARD3NL, STC1, STEAP1, STXBP2, STXBP4, SUMF2, TACC3, TAGLN2, TBC1D10C, TBXAS1, TCEA1, TCF3, TCTN2, TEAD2, TES, TFEC, TGFBR1, THBS3, TIMCC, TIMELESS, TLR5, TMBIM4, TMEM182, TMEM209, TMEM67, TMEM79, TMSB15A, TNC, TNFRSF1A, TNFRSF4, TNFSF8, TP53INP1, TPRG1, TPST1, TRAF3IP3, TRIM14, TRIM24, TRIM4, TRIP6, TSKU, TTC27, UACA, UPP1, VAMP5, VAT1, VEGFA, VEZF1, VSIG10, VSIG4, VWF, WDR62, WIPI1, XPNPEP2, ZAP70, ZC3H12A, ZC3HAV1, ZDHHC4, ZMYM1, ZNF3, ZNF433, ZNF599, ZNF683, ZYX
Column: 41016_2022_301_MOESM7_ESM.docx-0-TCGA_GBM_patiens

Paper: PMC9614757
